Paper: PMC2939911
Gene lists read by software from the paper's tables and supplementary files (Rummagene). Names were converted to human gene symbols, whatever the organism studied; row order is not kept.

Column: v1.xml-Table_2A-Gene_Symbol
Genes (5): B2M, RPLP2, TBP, ACTB, GAPDH

Column: v1.xml-Table_2B-Gene_Symbol
Genes (6): CYC1, ATP5F1B, UBC, YWHAZ, CANX, SDHA
